Paper: PMC11023358
Gene lists read by software from the paper's tables and supplementary files (Rummagene). Names were converted to human gene symbols, whatever the organism studied; row order is not kept.

Column: pbio.3002574.s010.xlsx-Sheet1-Unnamed_1
Genes (585): AAK1, AATF, ABCD2, ABCE1, ABCF2, ABI1, ACACA, ACAP2, ACBD3, ACTN1, ADAR, ADD1, AEN, AGO1, AGO2, AHCY, AIMP1, AKAP8, AMPD2, AMPD3, ANAPC5, ANLN, ANXA3, ANXA6, AP1G1, AP1M1, AP3B1, AP3D1, AP3M1, APEX1, API5, APOBEC3H, ARAP1, ARFGEF2, ARMC8, ARPC4, ASCC2, ASCC3, ASNS, ATF2, ATG7, ATXN10, BABAM2, BAG3, BAG6, BAZ1B, BICD2, BIN1, BLMH, BRD3, BRD4, BTAF1, BUB3, BZW1, BZW2, CALM1, CAND1, CARF, CARM1, CBR1, CBR3, CBX8, CCAR1, CCAR2, CCDC88A, CCNK, CCNT1, CCNT2, CDC20, CDC37, CDC5L, CDC73, CDK1, CDK7, CDK9, CDV3, CEBPZ, CEMIP, CENPV, CFDP1, CHAF1A, CHD8, CHUK, CIC, CKAP4, CLIP1, CLU, CMTR1, CNOT2, COPB1, COPG1, COPG2, COPS6, COPS7A, CPNE1, CPNE3, CPSF2, CPSF3, CPSF6, CPSF7, CREB1, CSE1L, CSPG4, CSTF1, CSTF3, CTBP1, CTBP2, CTC1, CTR9, CUL1, CUL2, CUL3, CUL4B, CUL5, CWC15, CWC27, DAB2, DCAF1, DCAF8, DCPS, DCTN2, DDB1, DDOST, DDX1, DDX18, DDX21, DDX27, DDX3X, DDX41, DDX42, DDX46, DDX49, DDX50, DDX51, DDX52, DDX6, DEK, DENR, DERA, DHX15, DHX29, DHX36, DHX57, DHX8, DIS3, DKC1, DMXL1, DNM1L, DNM2, DNMT1, DOCK1, DOCK7, DPP9, DRG1, ECPAS, EEA1, EED, EHMT1, EHMT2, EIF2A, EIF3D, EIPR1, ELL, ELMO2, ELOA, ELP1, ELP2, ELP3, EPS15, ERCC2, ERCC3, ERI1, ERP44, ESF1, ESYT1, ESYT2, EXOC2, EXOC3, EXOC4, EXOC5, EXOC8, FBXO22, FDPS, FHL2, FHOD1, FKBP4, FKBP5, FMN1, FNBP4, FOXK1, FOXP4, FRG1, FSCN1, G3BP1, G3BP2, G6PD, GANAB, GAR1, GAS1, GCC1, GCN1, GFPT1, GLRX3, GLYR1, GMPPA, GMPPB, GNL3, GPC1, GRB10, GRWD1, GTF2B, GYS1, H1-0, HAT1, HAUS3, HAUS5, HBS1L, HCFC1, HDAC1, HDAC2, HDAC6, HDAC8, HDGF, HDX, HIP1, HK2, HM13, HMGA2, HMGB1, HMGN5, HNRNPC, HNRNPF, HNRNPL, HOOK3, HTR5A, HUWE1, IGBP1, ILK, ILKAP, INPPL1, INTS13, IPO4, IPO5, IPO7, IPO9, ITGAM, ITSN1, IVNS1ABP, IWS1, JUNB, JUND, KANK2, KAT7, KDM1A, KIF2A, KIF2C, KIF4A, KIF5B, KLC2, KPNB1, LAMP2, LARP1, LARP4, LEO1, LIMS1, LIN54, LMAN1, LMNA, LRCH1, LRCH2, LRP1, LRWD1, LSG1, LUC7L, MAP1S, MAST4, MAT2B, MATR3, MBD3, MCM2, MCM3, MCM6, MCM7, MDC1, MECP2, MEPCE, MON2, MOV10, MPDZ, MPHOSPH10, MSH2, MSH6, MTA2, MTA3, MTMR1, MVP, MXRA8, MYL6, MYO1B, MYO1C, MYO1E, MYOF, NAA25, NASP, NAT10, NBN, NCBP1, NEDD4, NEK9, NELFA, NELFE, NEMF, NFIB, NFIC, NFIX, NFKB1, NFKB2, NGDN, NHP2, NOC2L, NOL10, NOL6, NONO, NOP2, NOP56, NPLOC4, NPM3, NRBP1, NSF, NSUN2, NSUN5, NUDT21, NUFIP2, NUMBL, NVL, NXF1, OGT, ORC1, ORC2, ORC3, ORC5, OTUB1, OXSR1, P4HA1, PABPC1, PABPN1, PACS1, PAFAH1B1, PALM, PARN, PARVA, PCID2, PCNA, PDCD11, PDS5A, PDS5B, PDXK, PEPD, PGAM1, PHF6, PI4KA, PLIN3, PLRG1, PNO1, POGZ, POLR1C, POLR1E, POLR1F, POLR1G, POLR2A, POLR2B, POLR2C, POLR3F, PPIL4, PPM1G, PPP2R1A, PPP4C, PPP4R2, PQBP1, PRC1, PRDX4, PRKRA, PRPF3, PSMD5, PSMD6, PSMD7, PSME1, PSME2, PSME3, PSPC1, PTBP2, PTK7, PUF60, PUM3, PURA, PURB, PWP2, QKI, RAD50, RAN, RASA3, RBBP4, RBBP5, RBM12, RBM14, RBM17, RBM19, RBM25, RBM28, RBM42, RBM5, RBMS1, RBP2, RBPJ, RCC1, RCC2, RCL1, RCOR1, RELB, REPS1, REST, RFC1, RFC2, RFC3, RFC4, RFC5, RFX1, RNF20, RNF40, RNPS1, ROCK2, RPAP3, RPL14, RPN1, RPN2, RPP30, RPP38, RPP40, RRAGC, RRM1, RRP1B, RTCA, RTF2, RTKN, SAFB, SARNP, SART3, SBF1, SCFD1, SCRIB, SCYL1, SCYL2, SEPTIN10, SEPTIN5, SEPTIN8, SET, SF3A2, SF3A3, SF3B1, SF3B3, SKIC8, SLIT3, SLK, SLTM, SMARCB1, SMC1A, SMC2, SMC4, SMC5, SMC6, SMG1, SMG9, SMNDC1, SMU1, SNTB2, SNW1, SNX2, SNX27, SNX5, SP1, SPAG9, SPIN1, SRBD1, SREK1, SRP54, SRP68, SRPK1, SRSF3, SRSF4, SRSF5, SRSF6, SRSF7, SSRP1, STAG2, STAM2, STAT3, STK24, STN1, STUB1, SUPT5H, SYMPK, SYNC, TAB2, TAB3, TBL1X, TBL3, TCEA1, TEAD1, TERF2, TFRC, THOC2, THOC6, THOP1, TJAP1, TKT, TLN1, TNPO1, TOE1, TOM1, TOP1, TOP2A, TOP2B, TOX4, TPM2, TPP2, TPX2, TRA2A, TRA2B, TRAPPC14, TRIP6, TRMT1, TRMT1L, TSR1, TTC28, TTC7B, TULP3, TXLNA, TXNL1, U2AF1, U2SURP, UBA1, UBAP2, UBE4B, UBR5, UBTF, UBXN1, UCHL5, UFD1, UMPS, UPF1, USP9X, UTP25, VCAM1, VCL, VPS16, VPS18, VPS26C, VPS35, VPS41, VPS50, VPS51, VPS52, VRK1, WAPL, WASF1, WASF2, WASHC1, WBP11, WDHD1, WDR11, WDR26, WDR3, WDR4, WDR5, WDR70, WDR82, XPO1, XPO5, XRCC1, XRCC5, XRCC6, XRN2, ZC3H4, ZC3HC1, ZFR
